Source: Rummagene, which extracts columns of genes from supplementary tables. Genes are given as human symbols even where the study used another organism, and not in the table's order.

Genes (7): C4A, PSEN2, C6, C3, C5, APP, C2
Column: jmm-69-1293-s002.xlsx-Table_S1-Unnamed_1; jmm-69-1293-s002.xlsx-Table_S2-Unnamed_1; jmm-69-1293-s002.xlsx-Table_S3-Unnamed_1
Caption: Supplementary material 2  Click here for additional data file

Paper: PMC7717693
